Source: Rummagene, which extracts columns of genes from supplementary tables. Genes are given as human symbols even where the study used another organism, and not in the table's order.

Genes (22): SLC23A2 COX7B NDUFA1 PDHX PIH1D2 DLAT SLC25A5 DLD NDUFB1 LIAS FDX1 MITD1 DLST ATP7B NDUFA2 CCS ATOX1 LIPT1 CP NDUFB2 SLC31A1 ATP7A
Column: Table1.xlsx-TableS1-Table_S1_Summary_of_Metal-based_Ferroptosis_genes_associated_with_Cuproptosis_genes

Genes (135): TGFBR1 TSC1 SIRT1 DCAF7 GSK3B INTS2 BAP1 WIPI1 PEX3 KLF2 PRKAA2 LYRM1 CCDC6 PIK3CA CYB5R1 PTPN6 KDM5A CTSB PGD PEBP1 GOT1 SIRT3 HIF1A TIMP1 ACSF2 USP7 ATG3 PRKCA CYBB LPCAT3 HMOX1 TNFAIP3 MAPK1 SLC1A5 ATF3 LONP1 TLR4 NCOA4 EGLN2 MAP3K14 METTL14 CPEB1 KEAP1 MAPK14 YTHDC2 PEX6 CDO1 SLC7A11 IDH1 BID DDR2 ZEB1 FADS1 MIB2 HRAS SNX5 EPAS1 GLS2 ELOVL5 KRAS PTEN SELENOI OSBPL9 SLC11A2 ANO6 ADAM23 DLD MTCH1 ALOX5 ACSL1 AGPS GABARAPL2 SOCS1 MAPK9 MIB1 PRKAA1 EGFR MAP3K11 GABARAPL1 G6PD ATG4D TIMM9 SLC38A1 SLC39A7 WIPI2 IREB2 CDCA3 ACADSB CS AEBP2 ACSL4 MDM4 SAT1 PHKG2 MAPK8 LIG3 PANX1 ATF4 SNX4 ALOX12B TFRC KDM5C BACH1 KDM6B HDDC3 MAPK3 NRAS CIRBP PAQR3 POR ATM YAP1 FOXO4 GJA1 SCP2 ACVR1B TRIM46 COX4I2 SLC25A28 SMPD1 MAP1LC3A RPL8 VDAC2 MTDH BRPF1 CFL1 NR1D2 WWTR1 TOR2A TBK1 NR1D1 GSTZ1 TGFB1 USP11 ABCC1
Column: Table1.xlsx-TableS1-Unnamed_1

Genes (19): BAP1 ATG3 ACSL4 ATF4 AGPS ATG4D ABCC1 ATM ACSL1 ACSF2 ANO6 ACVR1B AEBP2 BACH1 ALOX5 ADAM23 ATF3 ALOX12B ACADSB
Column: Table2.xlsx-Sheet1-Table_S2_Final_136_Metal_based_Ferroptosis-related_Cuproptosis_genes

Genes (19): BID DCAF7 CDO1 CIRBP EGFR DDR2 ELOVL5 COX4I2 CS CTSB CYBB CCDC6 CYB5R1 CDCA3 BRPF1 CPEB1 DLD EGLN2 CFL1
Column: Table2.xlsx-Sheet1-Unnamed_1

Genes (18): GABARAPL2 INTS2 HRAS GSK3B FOXO4 EPAS1 HDDC3 GJA1 HIF1A IDH1 G6PD SELENOI GABARAPL1 HMOX1 GOT1 FADS1 GSTZ1 GLS2
Column: Table2.xlsx-Sheet1-Unnamed_2

Genes (19): MAP3K14 LYRM1 MAPK8 MAPK1 LONP1 KDM6B LIG3 KDM5A IREB2 MAPK3 MAPK9 LPCAT3 KDM5C KLF2 KRAS KEAP1 MAPK14 MAP3K11 MAP1LC3A
Column: Table2.xlsx-Sheet1-Unnamed_3

Genes (19): METTL14 NRAS MIB2 OSBPL9 NCOA4 PHKG2 PEBP1 MIB1 MTCH1 PEX6 PANX1 MDM4 MTDH PEX3 NR1D2 PIK3CA NR1D1 PAQR3 PGD
Column: Table2.xlsx-Sheet1-Unnamed_4

Genes (19): SLC11A2 SMPD1 SLC25A28 SCP2 SNX4 PTPN6 RPL8 PRKAA1 SLC7A11 SIRT1 SLC1A5 SLC38A1 SLC39A7 SAT1 POR PRKAA2 PRKCA SIRT3 PTEN
Column: Table2.xlsx-Sheet1-Unnamed_5

Genes (19): TBK1 USP7 USP11 SOCS1 TSC1 WIPI2 TRIM46 VDAC2 TIMM9 SNX5 TFRC TOR2A TGFB1 TLR4 WWTR1 TIMP1 TNFAIP3 WIPI1 TGFBR1
Column: Table2.xlsx-Sheet1-Unnamed_6

Genes (61): HLA-DRB5 HLA-DPB1 CD274 CD70 PDCD1LG2 HLA-DOB KIR2DL3 TNFRSF4 HAVCR2 CD86 TDO2 KIR2DS4 HLA-DMB CEACAM1 CD226 HLA-F CD276 IDO1 HLA-DRB1 KIR2DL4 ICOS HLA-DOA CD28 LAG3 CD47 HLA-DQB1 BTN2A1 CD96 TNFRSF14 CD160 SIRPA CD40LG BTN2A2 HLA-DMA CD40 HLA-E HLA-G BTN3A1 TNFSF9 CTLA4 ICOSLG KIR2DL1 CD27 BTNL9 PVR PDCD1 TNFRSF9 KIR3DL2 CD80 HLA-DPA1 CD209 HLA-DQA1 BTLA HLA-DRA LGALS9 HLA-A VSIR HLA-B TNFSF4 TNFSF14 HLA-C
Column: Table4.xlsx-Sheet1-Table_S4_Correlations_between_the_expression_of_ICGs_and_MBFCG_score

Paper: PMC12436455
